Paper: PMC6460850
Gene lists read by software from the paper's tables and supplementary files (Rummagene). Names were converted to human gene symbols, whatever the organism studied; row order is not kept.

Column: 12935_2019_800_MOESM2_ESM.xlsx-Sheet1-Table_S2_Sequences_of_qRT-PCR_primers
Caption: a Reverse Transcription Kit (Takara, cat: RR036A). SYBR Select Master Mix (Applied Biosystems, Cat: 447**2**)  Additional file 2: Table S2. Sequences of qRT-PCR primers
Genes (6): CD44, CCND1, GAPDH, MYC, PITX2, JUN

Column: 12935_2019_800_MOESM1_ESM.xlsx-Sheet1-Table_S1_317_genes_used_for_pathway_analysis
Caption: the expression of PITX2 in LUAD and normal lung tissues, the TCGA dataset named TCGA_LUAD_exp_Hi-SeqV2-20**1**  Additional file 1: Table S1. 317 genes used for pathway analysis
Genes (307): TMED6, KCNS3, C2CD4D, ERO1B, FSTL4, TENT5A, TACC2, THPO, UBASH3B, ENO3, DLL3, FGG, TNFAIP8, SELENOI, CNTLN, SNAP23, MET, BMP4, GNL3, CD82, PHLDB2, MORC3, NABP1, KLK12, BMP6, CGA, CTNND2, ATP8B1, APLP2, FMO4, CRABP1, EHD1, CROT, TBX15, CIT, CPS1, BPGM, STEAP3, FZD3, MTCL3, ADAM2, HOXC13, CARD6, PTP4A1, SOX14, PDIA6, IL18, NDUFV2, PRELID3A, VAX2, MTM1, BPIFA2, NTN4, GLRA3, ERP29, KLK14, HLA-DPA1, MSMB, ANXA1, TRAF3IP2, ANKRD22, STAU2, EPS15, GYG2, SMPDL3B, GOLGA7B, NOAZFP, CASKIN1, PRMT8, KCNJ11, BARX1, LGSN, FXR2, ACAP2, HOXD13, CELF3, UMODL1, DPYD, TPK1, DVL2, ANK3, CNGB3, VIL1, SLC35B1, ASB9, CHRD, CD59, RAB8B, DSCAM, CRELD2, NECAP2, CAP1, NAXE, COL25A1, CNPY2, COXFA4L2, SCIN, TNIK, AHR, MRPL19, TMED2, CRYBG1, SMIM10L2A, ROR1, CNGA3, IER3IP1, SYT7, ODC1, RHBDD3, GLTPD2, ADAM8, FOXI3, SDC4, USP27X, CCNJ, PTDSS2, STAT5A, GRAMD4, NMNAT1, HS6ST1, TMEM106A, SEH1L, KCNU1, SPRED1, CABYR, DUSP4, PDCL3, GEM, ATP1B1, VPS37A, TSPAN11, RASD1, BTBD17, E2F5, IFI44, HERC3, MAP3K5, HOXC4, CEPT1, DDIT4L, CDK2AP2, LRRK1, GBP2, SLC7A2, SLC38A8, CCL28, TMEM59L, CHRNA5, FXYD4, MTMR7, PLA2G4A, AGA, ARHGAP10, PPP1R3B, DST, PDE10A, BHLHA15, JAG2, KCNE4, ATP13A4, C1GALT1, ADGRV1, HMGB3, EPHA1, BPIFB4, NBEA, CMTM7, UGT2B4, FBRSL1, B3GALNT2, MAML2, CARMIL3, MMP28, ZBED1, LZTS3, PLEKHG2, MANF, SP100, CCDC90B, HSP90B1, TMEM229A, GPR39, MOB3C, TIAM1, VAPA, IL17D, FAS, HLA-DRA, SYT16, MSI1, PHOX2B, SYNJ1, CCNP, ATP6V1B1, CALCB, ASCL1, CHD1L, FOXC1, NCEH1, GSTK1, XBP1, PIM3, SEC11C, HAL, CRLF1, FGA, DNMT3A, B4GALNT2, MITF, ADGRF1, ETNPPL, PYCR1, IFIT2, EYS, LPL, KCNMB4, SCNN1A, RNF183, CPE, SAMD9, LYPD5, TACSTD2, KSR1, EHD4, IGFBP2, ACTBL2, FGB, PAH, BCL10, LARGE2, FGL1, PPP1R14D, CHMP1B, GPT2, FURIN, DNAJC12, EPCAM, RELL1, MYRIP, OCA2, PDIA4, RPH3AL, RALB, GCNT4, ABCC8, ARHGAP18, SLC16A14, MCF2L, RANGRF, KCNH2, FMN1, HES6, TMEM9, IMPA2, FN3K, SLC29A4, KCNN4, LYZ, PLCB1, GBP6, PER3, SHMT2, IDH2, DAPP1, CD44, CDK16, FAM9B, BPIFA1, CASP1, MOB3B, CALCA, RTP4, GORASP2, MTUS2, TTC39C, GLB1L3, SPTSSA, SH3RF2, KIT, CASP4, HLA-DMB, CHL1, NT5E, TFCP2L1, MLF2, ADD3, STK17A, ALDH18A1, PTP4A3, FFAR4, NR4A1, ARHGAP20, PRICKLE1, MDFIC, STUM, INHA, SLC14A2, PDE4D, MRPS26, PAK3, RHOB, TCIM, LIPH, ECHDC1, DIPK1B, SPATS2L, FAM184B
